Paper: PMC10285551
Source: Rummagene, which extracts columns of genes from supplementary tables. Genes are given as human symbols even where the study used another organism, and not in the table's order.

Column: BLOODA_ADV-2022-007998-mmc1.pdf-11-Reagent_or_resource
Caption: Supplemental Figures and Tables
Genes (10): BLK, BRD4, BTK, CD27, GAPDH, HDAC1, IKZF3, PAX5, ROR1, SYK
